Gene lists read by software from the paper's tables and supplementary files (Rummagene). Names were converted to human gene symbols, whatever the organism studied; row order is not kept.

Genes (8): KDR, CD163, SPP1, IL6, VEGFA, IL1B, BGLAP, IL10
Column: rbac027_supplementary_data.docx-0-genes
Caption: calculated using the 2−△△CT method. The used sequences in this study are listed in **Supplementary Table S1**  Click here for additional data file

Paper: PMC9113411
